Paper: PMC13726384
Source: Rummagene, which extracts columns of genes from supplementary tables. Genes are given as human symbols even where the study used another organism, and not in the table's order.

Column: jp6c05975_si_001.pdf-1-S12
Genes (9): FAU, HTR1E, RPS13, RPS16, RPS21, RPS23, RPS24, RPS25, RPS27
